Paper: PMC9359302
Gene lists read by software from the paper's tables and supplementary files (Rummagene). Names were converted to human gene symbols, whatever the organism studied; row order is not kept.

Column: DataSheet_1.doc-2-Gene_Name
Caption: (through the puffing extrusion method, Qingdao Dr. Hui Biological Technology Co., Ltd., China, SC122370684001877; **Table S1**)  Click here for additional data file
Genes (5): CXCL9 JAK2 LY96 MTCP1 TJP1
